Gene lists read by software from the paper's tables and supplementary files (Rummagene). Names were converted to human gene symbols, whatever the organism studied; row order is not kept.

Genes (11): ADAMTS5, AGO4, AKT3, DICER1, HAS2, NFE2L1, PDCD6IP, SMURF1, USP14, USP7, USP9X
Column: JCMM-25-2069.nxml--Gene
Caption: prediction website starBase, DIANA TOOLS and miRWalk predicted that there were 1507, 1585 and **2**  The core degree and score of each gene in PPI networkCACNA2D1SEPT2ACSL4PAFAH1B2KIF3BFRS2RARSARL8BPPM1DSUCOBTAF1

Genes (10): ACSL4, ARL8B, BTAF1, CACNA2D1, FRS2, KIF3B, PAFAH1B2, PPM1D, RARS1, SUCO
Column: JCMM-25-2069.nxml--Gene_1

Paper: PMC7882933
